Paper: PMC12866011
Source: Rummagene, which extracts columns of genes from supplementary tables. Genes are given as human symbols even where the study used another organism, and not in the table's order.

Column: 12870_2025_Article_8058.nxml-Table_2-Treatments
Genes (6): BAG6, C6orf47, CLIC1, GPANK1, MSH5, PRB3
